Source: Rummagene, which extracts columns of genes from supplementary tables. Genes are given as human symbols even where the study used another organism, and not in the table's order.

Genes (6): CD14 CD34 NT5E PECAM1 PTPRC THY1
Column: JBO-025-048001.nxml--Unnamed_0
Caption: MSCs (CD90, CD73, CD105, and CD44) and did not express hematopoietic and leukocyte markers (**Table 3**)  Immunophenotype of MSCs (passage 4) from gingival mucosaPositiveCD90CD105CD73NegativeCD326CD11bCD45CD14CD34CD31

Paper: PMC7189416
